Paper: PMC6525321 (part 8 of 8)
Gene lists read by software from the paper's tables and supplementary files (Rummagene). Names were converted to human gene symbols, whatever the organism studied; row order is not kept.

Column: mmc8.xlsx-MoA-sensitivity_relationships-Gene_symbol
Caption: regulation, we extended this analysis to the level of compound MoA (Figure 6B and **Table S7**)  Table S7. Overlapping MoA-Transcript and Sensitivity-Expression Pairs, Related to Figure 6
Genes (2291): AAAS, ABCA7, ABCC3, ABCE1, ABHD14A, ABHD4, ABI1, ABL2, ABT1, ACAA2, ACAD8, ACADM, ACADVL, ACAP1, ACIN1, ACO1, ACO2, ACOT9, ACSBG2, ACTMAP, ACTN1, ACTR6, ACTR8, ACVR1, ADA2, ADAM15, ADAM9, ADAR, ADCY7, ADGRA3, ADGRF1, ADGRG1, ADH6, ADM, ADNP, ADNP2, ADORA2B, ADPRM, ADRM1, ADSL, AEBP1, AFF4, AFG3L2, AFTPH, AGO3, AGPAT5, AGTPBP1, AGTR2, AHCTF1, AHNAK2, AIF1, AIMP1, AK2, AKAP10, AKAP12, AKAP17A, AKAP8, AKR1A1, AKR1C1, AKR1C2, AKTIP, ALDH3A1, ALDH5A1, ALG6, ALKBH1, ALOX5AP, AMD1, AMOTL2, AMT, ANAPC13, ANAPC5, ANG, ANGEL2, ANGPTL4, ANKMY1, ANKRD17, ANKRD27, ANKRD46, ANKRD53, ANP32A, ANP32B, ANP32E, ANXA11, ANXA4, ANXA7, AOPEP, AP5S1, APBA3, APBB1IP, APEX1, APMAP, APOBEC3B, APOBR, APPL1, AQP8, ARF4, ARFGAP2, ARGLU1, ARHGAP1, ARHGAP11A, ARHGAP12, ARHGAP15, ARHGAP19, ARHGAP25, ARHGAP29, ARHGAP33, ARHGEF2, ARHGEF5, ARHGEF7, ARHGEF9, ARID1A, ARID3A, ARID4A, ARID4B, ARID5A, ARIH1, ARIH2, ARL5A, ARL6IP1, ARMC6, ARMC7, ARMCX1, ARNT, ARNT2, ARPC1A, ARPC5L, ARRB2, ARSD, ASAP3, ASF1A, ASF1B, ASH2L, ASIC1, ASMTL, ASNSD1, ASXL2, ATAD2B, ATAD5, ATAT1, ATF1, ATF2, ATF5, ATG2B, ATG4B, ATM, ATOSB, ATP10D, ATP1A3, ATP1B1, ATP2A3, ATP5F1A, ATP5IF1, ATP5MC2, ATP6AP2, ATP6V0C, ATP6V0D1, ATP6V1B2, ATP6V1D, ATP6V1E1, ATP6V1G2, ATP9A, ATP9B, ATPAF2, ATXN7, AUNIP, AURKA, AURKB, AVPI1, AXL, B3GALT4, B4GALT5, B9D1, BAG3, BAP1, BARD1, BATF3, BAZ1A, BCKDK, BCL10, BCL11A, BCL2L11, BCL2L2, BCL3, BCL7C, BCLAF1, BCOR, BDH1, BEND5, BHLHE40, BICRAL, BIN2, BLCAP, BLK, BLM, BLMH, BLNK, BLVRA, BLVRB, BMAL1, BMAL2, BMPR1A, BMPR2, BNIP2, BNIP3, BORA, BORCS6, BPNT2, BPTF, BRAP, BRCA1, BRCA2, BRD1, BRD2, BRD3, BRD3OS, BRD4, BRPF1, BRWD1, BSDC1, BTAF1, BTG2, BUB1, BUB1B, BUB3, C10orf95, C11orf24, C11orf68, C12orf43, C14orf93, C1GALT1C1, C1orf54, C21orf91, C2CD2L, C2CD5, C2orf42, C2orf68, C3AR1, C3orf52, C5orf15, C9orf40, CAAP1, CACYBP, CAD, CALD1, CALU, CAMKK2, CAND1, CANT1, CAP1, CAPNS1, CASC3, CASD1, CASK, CASP3, CASP8AP2, CAV2, CBFA2T3, CBFB, CBLL1, CBR1, CBR4, CBX3, CBX4, CCDC25, CCDC28A, CCDC28B, CCDC59, CCDC69, CCL4, CCN1, CCN2, CCN5, CCNA2, CCNB1IP1, CCNB2, CCND1, CCND3, CCNF, CCNG2, CCNL1, CCNL2, CCNT2, CCT3, CD22, CD244, CD4, CD52, CD55, CD58, CD74, CD83, CD9, CD93, CDC123, CDC25A, CDC40, CDC42, CDC42EP1, CDC42EP2, CDC42EP4, CDC45, CDC50B, CDC7, CDCA8, CDH1, CDH13, CDH2, CDIPT, CDK1, CDK12, CDK13, CDK2AP1, CDK5RAP3, CDK7, CDKAL1, CDKN1A, CDKN2AIP, CDKN2D, CDT1, CEBPB, CEBPD, CEBPG, CELF1, CELF2, CELSR1, CEMIP2, CENPA, CENPB, CENPE, CENPF, CENPM, CENPT, CEP152, CEP192, CEP350, CEP55, CEP63, CEP68, CEP76, CEP85, CETN2, CFB, CGGBP1, CGRRF1, CHAF1A, CHAF1B, CHCHD7, CHD1, CHD1L, CHD7, CHD8, CHERP, CHM, CHMP7, CHPF, CHRM5, CHST10, CHST3, CHSY1, CHTOP, CIB1, CIDEB, CIRBP, CIRSR, CKAP4, CKAP5, CLASP2, CLBA1, CLCF1, CLCN6, CLDN3, CLEC16A, CLIP1, CLK1, CLK2, CLK3, CLPX, CLTC, CLU, CNBP, CNIH4, CNKSR1, CNOT1, CNOT7, CNTRL, COA3, COIL, COL13A1, COLQ, COPB2, COPE, COPS7B, COPZ2, COQ10B, COQ2, CORO1A, CORO1C, COX10, COX15, COX7A2L, CPAP, CPE, CPEB3, CPQ, CPSF4, CPSF6, CPT2, CRABP2, CRAT, CRBN, CREB3, CREBBP, CREBL2, CREBZF, CRIP2, CRK, CRLF3, CROCC, CRY2, CRYBB1, CRYBG2, CSE1L, CSF1, CSGALNACT2, CSK, CSNK1A1, CSPP1, CSTF2T, CTBP1, CTC1, CTCF, CTDSPL, CTH, CTNNBL1, CTR9, CTSA, CTSB, CTSD, CTSS, CUL1, CUL9, CWF19L1, CXXC4, CYB5R1, CYB5R3, CYB5R4, CYBC1, CYCS, CYFIP2, CYP27B1, CYP4F11, CYSLTR1, CYTH1, CYTIP, DAG1, DALRD3, DAP, DAPP1, DARS2, DAZAP1, DBF4, DBP, DBR1, DCAF1, DCAF15, DCAF16, DCAF17, DCAF8, DCBLD2, DCK, DCLRE1A, DCP1A, DCTN5, DCTPP1, DDIT4, DDX11, DDX18, DDX23, DDX28, DDX39A, DDX46, DDX50, DDX51, DDX54, DEAF1, DEDD, DENND1B, DENND4A, DENND4B, DEPDC5, DERL2, DESI2, DFFB, DGKD, DHODH, DHPS, DHRS3, DHX15, DHX30, DHX8, DIDO1, DIMT1, DIPK2B, DKK1, DKK3, DLG5, DLGAP5, DMAC2, DMTF1, DNA2, DNAAF2, DNAJB1, DNAJB2, DNAJB4, DNAJB5, DNASE1L1, DNMBP, DOK1, DOK3, DOLK, DPF2, DPH2, DPYSL3, DRAP1, DSCC1, DST, DSTN, DTL, DUSP1, DUSP14, DUSP2, DUSP3, DUSP4, DUSP5, DUSP7, DUT, DYNC1LI1, E2F1, E2F3, EAF2, ECHDC2, ECT2, EDN1, EED, EEF1E1, EEF2, EEIG1, EFHD2, EFNA1, EFNA5, EFR3A, EGLN3, EGR1, EHBP1, EHD4, EHMT2, EIF1, EIF2AK3, EIF2B3, EIF2B5, EIF3E, EIF3G, EIF3H, EIF3L, EIF4E, EIF4EBP2, EIF4ENIF1, EIF6, ELAVL1, ELAVL3, ELF1, ELF2, ELF3, ELK4, ELL, ELP6, EMC3, EML3, EMP1, ENAH, ENPP1, EP300, EP400, EPAS1, EPB41, EPHA2, EPHX1, EPS15, EPS8L2, ERBB2, ERBB3, EREG, ERH, ERN1, ERO1A, ERO1B, ESPL1, ESR2, ESRP1, ESRP2, ETFDH, ETHE1, ETS2, ETV4, EWSR1, EXO1, EXOSC2, EXOSC7, EXOSC8, EXOSC9, EXT2, EYA3, EZH1, EZH2, F11R, F2RL1, FAAP100, FADD, FADS2, FADS3, FAM114A1, FAM117A, FAM193A, FAM216A, FAM50A, FAM53B, FAM53C, FAM76A, FANCA, FANCC, FANCI, FARP1, FARSA, FASTKD1, FASTKD5, FAT1, FAT4, FBL, FBN1, FBXO17, FBXO2, FBXO3, FBXO42, FBXO46, FBXO5, FDFT1, FDPS, FEM1C, FEN1, FGD1, FGD6, FGF5, FHL2, FICD, FIP1L1, FIRRM, FKBP10, FKBP5, FKTN, FLII, FLNB, FLOT1, FLRT3, FLT3, FLT4, FNBP1L, FNBP4, FNDC3B, FNTA, FOS, FOSB, FOSL1, FOSL2, FOXD1, FOXJ3, FOXN3, FOXO4, FRAT1, FRAT2, FSTL3, FTH1, FXN, FYB1, FZD6, G3BP2, G6PC3, G6PD, GAB1, GABARAPL1, GABPA, GABPB1, GADD45A, GADD45B, GALE, GALK1, GALNT11, GAR1, GART, GAS1, GAS2, GAS2L1, GAS6, GATAD2A, GBE1, GCC2, GCDH, GCLM, GDE1, GDF11, GDF15, GEM, GEMIN2, GEMIN4, GEMIN8, GFPT1, GGA3, GGCX, GGNBP2, GIGYF2, GINS1, GINS2, GINS3, GLMN, GLRX5, GLT8D2, GMEB1, GMPPA, GNA11, GNG7, GNL1, GNPDA1, GNRH1, GNS, GOLGA1, GOLGA2, GOLGA4, GOLGA7, GOLGB1, GOLT1B, GON4L, GOT1, GPATCH2L, GPATCH3, GPBP1L1, GPC4, GPD2, GPR107, GPR171, GPR39, GPR63, GPRC5D, GPSM3, GRAMD2B, GRAMD4, GRB2, GRK6, GRN, GRSF1, GRWD1, GSPT1, GTF2B, GTF2E1, GTF2H5, GTF2IRD1, GTF3A, GTF3C2, GTPBP2, GTPBP3, GTPBP4, GTSE1, GUCA1A, GUF1, GUK1, H1-0, H1-6, H2AC17, H2AC4, H2AZ1, H2BC3, H3-4, HABP4, HADH, HADHA, HAS2, HAUS3, HAX1, HBEGF, HCFC1, HDAC2, HDAC5, HDDC2, HDLBP, HEBP1, HECA, HELZ, HEMK2, HERC1, HES1, HESX1, HEXIM1, HGS, HINFP, HIRIP3, HJURP, HMGA2, HMGB1, HMGB2, HMGCR, HMGN5, HMGXB4, HMOX1, HNRNPA0, HNRNPA1, HNRNPA2B1, HNRNPC, HNRNPD, HNRNPF, HNRNPH1, HNRNPH3, HNRNPM, HNRNPR, HNRNPU, HNRNPUL1, HNRNPUL2, HOXA2, HOXB7, HPCAL1, HPCAL4, HPF1, HPS1, HPSE, HSD17B11, HSD17B8, HSF2, HSF2BP, HSP90B1, HSPA12A, HSPA13, HSPA14, HSPA4L, HSPA5, HSPBAP1, HSPG2, HTATIP2, HYI, IARS1, ICE2, ICMT, IDI1, IDS, IER3, IFI27, IFI6, IFT20, IFT54, IFT70A, IGF1R, IGFBP3, IGFBP6, IGFLR1, IGSF6, IKBKB, IKZF5, IL10RA, IL12RB1, IL13RA1, IL21R, IL2RA, IL2RG, IL6, IL6R, ILK, ILKAP, IMP3, IMPACT, IMPDH2, INCENP, INF2, ING1, ING3, INHBC, INHBE, INPP1, INPP5B, INSIG1, INSR, INTS11, INTS12, INTS14, INTS15, INTS5, INTS6, INTS7, INTS8, INTS9, IP6K1, IPO5, IQCB1, IQCC, IQCE, IQSEC2, IRAK4, IRF2, IRF6, IRS2, ISG20, ISG20L2, IST1, ITCH, ITGA3, ITGA5, ITGAM, ITGB3BP, ITGB5, ITGB7, ITM2A, ITM2B, ITPR2, ITPR3, IZUMO4, JARID2, JCAD, JMJD6, JRK, JUN, JUNB, JUND, KANK2, KANSL2, KAT2A, KAT5, KAT6A, KAT8, KATNA1, KATNB1, KCNH2, KDELR2, KDELR3, KDM1A, KDM3A, KDM3B, KDM4C, KDM5A, KDM6B, KDM8, KEAP1, KHDC4, KHDRBS1, KHSRP, KIAA0513, KIAA0586, KIF11, KIF14, KIF15, KIF1B, KIF1C, KIF20A, KIF21B, KIF22, KIF23, KIF2A, KIF2C, KIF5B, KIFBP, KIFC1, KIFC3, KIRREL1, KLF10, KLF13, KLF3, KLF4, KLF5, KLF6, KLHDC3, KLHL24, KLHL29, KLK5, KMT2A, KMT5A, KNTC1, KRI1, KTN1, L1CAM, LAIR1, LAMB2, LAMB3, LAMC1, LAMP2, LAPTM4A, LARP1, LARP4B, LARP6, LARP7, LARS1, LARS2, LASP1, LBR, LDAF1, LDB1, LDLRAD4, LDOC1, LENEP, LEPROT, LETM1, LETMD1, LGALS8, LGMN, LIF, LIG1, LIG3, LIG4, LILRB4, LIMD1, LIMD2, LINS1, LIPA, LIPG, LIPT1, LITAF, LMAN2L, LMBR1L, LMNB1, LONP1, LPAR1, LPP, LRCH4, LRFN4, LRIG2, LRP10, LRP2BP, LRP5, LRRC49, LRRC59, LSM1, LSM2, LSM6, LTA4H, LUC7L, LUZP1, LY6E, LYPD3, LYRM4, MACO1, MAD2L1, MADD, MAFF, MAGOH, MAGOHB, MAGT1, MAK16, MAML3, MAN1A1, MAN2B1, MAN2B2, MAN2C1, MANBA, MANSC1, MAP1LC3B, MAP1S, MAP2K5, MAP2K7, MAP3K11, MAP3K14, MAP3K4, MAP4, MAP4K2, MAP4K5, MAP7D3, MAPRE2, MAPRE3, MARCHF8, MARF1, MARK3, MAST3, MATK, MAZ, MBD3, MBNL1, MBTD1, MBTPS2, MCFD2, MCM10, MCM2, MCM3, MCM4, MCM5, MCM6, MCM7, MCM9, MCMBP, MCPH1, MCRS1, MDH1, MDM2, MDN1, ME1, MED1, MED12, MED23, MED24, MED4, MEF2D, MEN1, METAP1, METTL13, METTL17, METTL8, MGA, MGAT4B, MGST3, MICA, MICAL1, MICALL1, MICALL2, MIOS, MIS12, MIS18A, MISP, MKI67, MKRN2, MKS1, MLEC, MLF1, MLLT10, MMACHC, MMP14, MMP2, MMP24, MMUT, MORC3, MORF4L2, MOSPD1, MPC1, MPDU1, MPDZ, MPHOSPH9, MPZL1, MRGBP, MRM3, MRPL16, MRPL17, MRPL23, MRPL3, MRPL34, MRPL42, MRPL48, MRPL9, MRPS14, MRPS18B, MRPS27, MRTO4, MS4A6A, MSH6, MSL1, MSL2, MST1R, MT1F, MTA1, MTA2, MTCH1, MTDH, MTERF3, MTF2, MTFR1, MTHFD1, MTHFD2, MTMR11, MTMR12, MTMR14, MTMR4, MTMR6, MTNAP1, MTNR1B, MTO1, MTPAP, MTR, MTREX, MUL1, MVP, MXD3, MYBL2, MYBPC2, MYC, MYCBP2, MYH14, MYH9, MYO10, MYO1E, MYO6, MZF1, N4BP2L2, NAA16, NACA, NACC2, NAGK, NARF, NARS1, NASP, NAT10, NBAS, NBR1, NCAPD3, NCAPG, NCAPH, NCOR1, NCS1, NDC80, NDEL1, NDRG1, NDST2, NDUFA1, NDUFA7, NDUFAF4, NDUFS2, NDUFS7, NDUFV1, NECTIN2, NEIL3, NEK2, NF2, NFATC3, NFE2L2, NFIB, NFS1, NFX1, NFYA, NGDN, NGLY1, NHP2, NINJ1, NIPBL, NISCH, NKAPD1, NKRF, NKTR, NLE1, NME7, NMT2, NNT, NOAZFP, NOL11, NOL12, NOL8, NOL9, NOLC1, NONO, NOP14, NOP16, NOTCH4, NPC1, NPC2, NPDC1, NPL, NPLOC4, NPM3, NQO1, NQO2, NR2C2, NR2F2, NR2F6, NRF1, NRIP1, NRSN2, NSD2, NSL1, NSMAF, NSMCE4A, NSUN6, NT5E, NTHL1, NTRK1, NUCB2, NUCLEOLIN, NUDT21, NUFIP1, NUP107, NUP133, NUP153, NUP160, NUP205, NUP42, NUP43, NUP58, NUP62, NUP88, NUP98, NUPR1, NUSAP1, NVL, NXF1, NXF3, OAT, OAZ1, OBI1, OBSL1, OGA, OGT, OIP5, OPTN, OR11A1, OR1F1, ORC2, ORMDL2, OSBPL1A, OSBPL2, OSBPL8, OSER1, OSGIN1, OSTM1, OTUD4, P3H4, P4HA1, P4HA2, P4HB, PA2G4, PAFAH1B3, PAICS, PAK2, PAK4, PALB2, PALS1, PAN2, PAOX, PAPOLG, PAPSS2, PAQR4, PARD6B, PARG, PARP1, PARP16, PARP2, PARPBP, PARVA, PATZ1, PAWR, PAXBP1, PAXIP1, PBRM1, PBXIP1, PCBD1, PCBP1, PCDH12, PCF11, PCGF2, PCK2, PCLAF, PCM1, PCNA, PCNT, PCNX1, PCSK7, PCYOX1, PDCD11, PDE1B, PDE1C, PDE4A, PDE6B, PDE6D, PDGFA, PDK1, PDLIM2, PDP1, PDS5A, PDS5B, PDSS1, PEA15, PECAM1, PELI1, PELP1, PER1, PER2, PER3, PES1, PEX10, PEX16, PFAS, PFKFB3, PFKP, PFN2, PGM1, PGM3, PGRMC1, PGS1, PHB1, PHC2, PHF14, PHF21A, PHF3, PHF8, PHGDH, PHIP, PHKA2, PHLDA1, PHLDA2, PHLDA3, PI4K2A, PI4KA, PIAS1, PICK1, PIDD1, PIK3C3, PIK3CD, PIKFYVE, PIM2, PIMREG, PIN4, PINK1, PIP4K2C, PIR, PITX2, PKM, PLA2G15, PLA2G6, PLAGL2, PLAUR, PLCB4, PLCG2, PLD2, PLD3, PLEKHA1, PLEKHA5, PLEKHG3, PLEKHJ1, PLEKHO1, PLEKHO2, PLK1, PLK2, PLK4, PLOD1, PLOD2, PLPBP, PLXNA3, PLXNB2, PLXNB3, PLXND1, PMAIP1, PMF1, PMS1, PNISR, PNN, PNP, PNRC1, PNRC2, POGK, POGLUT1, POGZ, POLA1, POLA2, POLB, POLD1, POLD3, POLD4, POLE, POLE2, POLE3, POLQ, POLR2D, POLR2G, POLR2L, POLR3B, POLR3D, POLR3K, POMGNT1, PON2, POR, POT1, POU2F1, PPARD, PPAT, PPDPF, PPFIBP1, PPIA, PPIH, PPM1D, PPME1, PPP1CC, PPP1R10, PPP1R13L, PPP1R15A, PPP1R16B, PPP1R26, PPP1R3C, PPP1R8, PPP2CB, PPP2R1B, PPP2R3B, PPP2R3C, PPP2R5B, PPP2R5C, PPP4R1, PPP4R3A, PPP5C, PPP6R1, PPRC1, PRCC, PRDM10, PREB, PRIM1, PRKAR2B, PRMT1, PRMT2IP, PRORP, PROSER1, PRP4K, PRPF3, PRPF38B, PRPF40A, PRPF8, PRPSAP2, PRR14, PRR3, PRRC2A, PRRC2B, PRRC2C, PRRG1, PRSS23, PRSS8, PRUNE1, PSAP, PSMB10, PSMB5, PSMB6, PSMD12, PSMD14, PSME1, PSME4, PSMG1, PSMG2, PSPC1, PTBP1, PTBP2, PTCD3, PTDSS1, PTGDR2, PTGES, PTK2B, PTPN12, PTPN14, PTPN21, PTPN6, PTPRF, PTPRH, PTPRJ, PTPRR, PTS, PTTG1IP, PUM1, PUM2, PUS1, PUS7L, PWP2, PXDC1, PXN, PYGL, PYGM, QRICH1, QTGAL, QTRT2, R3HCC1, R3HCC1L, R3HDM1, RAB11FIP5, RAB22A, RAB32, RAB9A, RAD17, RAD51, RAD51D, RAD54L, RAD54L2, RAD9A, RAF1, RAG2, RALGDS, RANBP6, RARRES2, RARS1, RASAL2, RASGRP2, RASSF1, RBBP4, RBBP5, RBBP6, RBFOX2, RBL1, RBM10, RBM12, RBM14, RBM15, RBM15B, RBM22, RBM25, RBM26, RBM28, RBM38, RBM39, RBM48, RBM5, RBM6, RBM8A, RBX1, RCBTB2, RCHY1, RCL1, RCN2, RCOR1, RCOR3, REL, RENBP, REPIN1, RER1, RETSAT, REV1, REV3L, REXO4, RFC3, RFC4, RFWD3, RFX3, RFX7, RFXAP, RGS16, RGS3, RHBDF1, RHOA, RHOB, RIF1, RIMS3, RIN1, RIOK2, RIOX1, RMI1, RNASE4, RNASEH2A, RNF113A, RNF115, RNF138, RNF141, RNF187, RNF220, RNF34, RNF38, RNFT2, RNGTT, RNMT, RNPS1, RPA1, RPA2, RPAIN, RPF1, RPIA, RPL14, RPL36, RPLP2, RPP14, RPP30, RPRD1A, RPRD2, RPS14, RPS6KA1, RPS6KA4, RPUSD2, RRAD, RRAGA, RRAS, RRM1, RRN3, RRP1, RRP1B, RRP9, RSBN1, RSL1D1, RSL24D1, RSRC2, RTF1, RTL8A, RTL8C, RTN4, RUBCN, RUBCNL, RUFY1, RUSC1, RUSC2, RUVBL1, S100A13, S100A14, S100PBP, SACM1L, SAMD4A, SAP30, SAR1B, SARDH, SART3, SASH1, SAT1, SC5D, SCAF8, SCAMP5, SCAP, SCARF1, SCMH1, SCNN1A, SCRN1, SDC3, SDC4, SDCBP, SDF2, SDF4, SDHAF1, SDR39U1, SEC23A, SEC31B, SEC63, SEH1L, SEMA3A, SEMA4F, SEPHS1, SEPTIN10, SEPTIN6, SERBP1, SERGEF, SERINC1, SERINC3, SERINC5, SERP1, SERPINH1, SERTAD3, SET, SETD1A, SETD1B, SETD2, SETD5, SETDB1, SETMAR, SETX, SF1, SF3A1, SF3B1, SF3B3, SFPQ, SFSWAP, SFXN3, SGCE, SH2D4A, SH3BGRL3, SHMT2, SHOC2, SHQ1, SIAH2, SIK3, SIL1, SIRAL2, SIRT1, SIRT4, SIX1, SIX5, SKA1, SKP2, SLC11A1, SLC11A2, SLC12A4, SLC16A3, SLC19A1, SLC1A1, SLC22A5, SLC25A12, SLC25A13, SLC25A15, SLC25A20, SLC25A38, SLC25A40, SLC27A5, SLC2A1, SLC2A10, SLC2A4RG, SLC30A1, SLC31A1, SLC31A2, SLC35B1, SLC35F5, SLC38A7, SLC3A2, SLC61A1, SLC67A1, SLC6A8, SLC7A1, SLC7A11, SLC9A1, SLC9D1, SLCO1B3, SLK, SLTM, SMAD3, SMAD7, SMAGP, SMARCA4, SMARCB1, SMARCC1, SMARCD1, SMARCD2, SMARCE1, SMC2, SMC4, SMC6, SMIM8, SMNDC1, SMOX, SMU1, SMURF1, SMURF2, SNAI2, SNAPC1, SNAPC5, SND1, SNIP1, SNRK, SNRNP25, SNRNP35, SNRNP40, SNRPA, SNRPD1, SNRPD3, SNRPE, SNRPF, SNTG2, SNUPN, SNW1, SNX7, SOCS1, SOCS5, SOCS6, SON, SOS1, SOX12, SP2, SP3, SPA17, SPAG4, SPAG5, SPAG9, SPAST, SPCS2, SPDL1, SPHK2, SPINT1, SPN, SPOP, SPR, SPRY2, SPSB1, SPSB3, SPTAN1, SPTLC1, SQSTM1, SREBF2, SREK1, SRF, SRM, SRP72, SRPX2, SRRM1, SRSF1, SRSF11, SRSF3, SRSF4, SRSF5, SRSF7, SRSF8, SS18L2, SSBP3, SSH3, SSRP1, STAM2, STARD7, STARD8, STAU1, STIL, STK3, STMN1, STRADA, STUB1, STXBP1, STYXL1, SUGP1, SUMO4, SUOX, SUPT16H, SUPT20H, SUPV3L1, SUSD6, SUZ12, SYDE1, SYF2, SYMPK, SYNCRIP, SYNPO, SYNRG, SYP, SYPL1, SYTL2, TACC3, TADA2A, TAF12, TAF1C, TAF4B, TAF5, TAF6L, TAF9, TANC2, TAPT1, TARBP1, TARDBP, TAS2R8, TASOR, TATDN2, TAX1BP1, TBC1D15, TBC1D22B, TBC1D5, TBC1D8B, TBP, TBPL1, TCEAL4, TCEAL9, TCERG1, TCF12, TCF20, TCF3, TCF7L2, TCOF1, TCTN3, TDP1, TDRD7, TDRKH, TEAD3, TEAD4, TEDC2, TENT5C, TERF2IP, TERT, TES, TESK2, TEX14, TFAP4, TFDP1, TFDP2, TFE3, TFEB, TFIP11, TGFA, TGFB1I1, TGIF1, TGIF2, TGS1, THAP1, THAP11, THEM6, THEMIS2, THOC2, THOP1, THSD4, THUMPD1, THUMPD2, THYN1, TIA1, TIGAR, TIMELESS, TIMM10B, TIMM13, TIMM44, TIMP2, TINF2, TIPARP, TIPIN, TJAP1, TJP1, TK2, TLCD3A, TLE1, TLE3, TLK1, TLK2, TLR7, TM4SF1, TM6SF1, TM7SF2, TM9SF1, TMA16, TMBIM1, TMBIM4, TMC6, TMCC2, TMCO6, TMEM115, TMEM14A, TMEM184B, TMEM185B, TMEM186, TMEM242, TMEM258, TMEM260, TMEM268, TMEM43, TMEM45A, TMEM62, TMEM70, TMPO, TNFAIP1, TNFAIP6, TNFRSF12A, TNFRSF17, TNFRSF1A, TNFRSF4, TNFSF14, TNIP1, TNKS, TOB1, TOE1, TOMM70, TOP2A, TOP2B, TOP3A, TOP3B, TOPBP1, TOPORS, TOR1B, TPD52L1, TPM1, TPMT, TPR, TRA2B, TRAF3IP3, TRAF6, TRAIP, TRAM2, TRANK1, TRAPPC11, TRAPPC2, TRAPPC6A, TREM2, TREML2, TRIAP1, TRIM22, TRIM24, TRIM27, TRIM28, TRIM33, TRIO, TRIOBP, TRIP10, TRIT1, TRMT1, TRMT11, TRMT13, TRNAU1AP, TRRAP, TSC22D4, TSEN2, TSEN34, TSKU, TSLIG2, TSNAX, TSPAN15, TSPAN4, TSPYL2, TSR3, TTC31, TTF1, TTI2, TTK, TUBB, TUBB2A, TUBB3, TUBB4B, TUBGCP3, TUBGCP4, TUFM, TUFT1, TULP3, TUT4, TXLNA, TXNL4A, TXNL4B, TXNRD1, TYMS, TYRO3, TYROBP, TZMP1, U2SURP, UBA2, UBC, UBE2E1, UBE2H, UBE2N, UBE2O, UBE2Q1, UBE2Z, UBE3A, UBE4B, UBIAD1, UBR2, UBR5, UBTD1, UBTF, UBXN1, UBXN2B, UBXN7, UCHL5, UCP2, UFC1, UGDH, UGGT2, UIMC1, ULBP2, UMPS, UPF1, UPF2, UPF3A, UPF3B, UPP1, UQCRQ, URB1, URB2, URGCP, USP1, USP16, USP20, USP21, USP24, USP3, USP34, USPL1, UTP18, UTP3, UVRAG, UXS1, VAMP1, VAMP3, VANGL1, VAPB, VARS1, VASH1, VASH2, VASP, VCL, VDAC3, VEGFA, VKORC1, VPS13B, VPS13C, VPS16, VPS26A, VPS37C, VPS51, VPS52, VPS72, VRK1, WAC, WAPL, WASL, WDCP, WDHD1, WDR12, WDR19, WDR3, WDR37, WDR4, WDR43, WDR45, WDR45B, WDR48, WDR74, WDR76, WDR82, WDTC1, WEE1, WFS1, WIPI1, WLS, WRAP73, WRN, WSB2, WTAP, XPO1, XPOT, XRCC5, YAF2, YARS1, YEATS4, YES1, YIPF3, YIPF5, YIPF6, YJU2, YJU2B, YKT6, YLPM1, YPEL1, YRDC, YTHDC1, YTHDF2, YY1, YY1AP1, ZBED5, ZBTB1, ZBTB11, ZBTB14, ZBTB17, ZBTB24, ZBTB39, ZBTB48, ZBTB5, ZC3H4, ZCCHC10, ZCCHC14, ZCCHC4, ZCCHC8, ZDHHC7, ZFC3H1, ZFP36, ZFP36L1, ZFP64, ZFTA, ZFX, ZKSCAN4, ZMYM1, ZMYM2, ZMYM3, ZMYM6, ZMYND11, ZNF10, ZNF124, ZNF136, ZNF142, ZNF143, ZNF146, ZNF195, ZNF200, ZNF202, ZNF207, ZNF212, ZNF223, ZNF227, ZNF230, ZNF24, ZNF248, ZNF26, ZNF267, ZNF273, ZNF277, ZNF282, ZNF292, ZNF318, ZNF324, ZNF324B, ZNF335, ZNF337, ZNF345, ZNF394, ZNF430, ZNF451, ZNF473, ZNF500, ZNF516, ZNF518A, ZNF592, ZNF609, ZNF629, ZNF638, ZNF639, ZNF654, ZNF671, ZNF672, ZNF688, ZNF696, ZNF710, ZNF749, ZNF750, ZNF76, ZNF764, ZNF770, ZNF804A, ZNF814, ZNF821, ZNF84, ZNHIT6, ZRSR2, ZSCAN32, ZSWIM8, ZWINT, ZYX
